Paper: PMC11419210
Gene lists read by software from the paper's tables and supplementary files (Rummagene). Names were converted to human gene symbols, whatever the organism studied; row order is not kept.

Column: media-1.docx-1-S5
Genes (15): RPS13, RPS15, RPS16, RPS17, RPS18, RPS19, RPS20, RPS21, RPS23, RPS24, RPS25, RPS26, RPS27, RPS28, RPS29
